Paper: PMC5976478
Gene lists read by software from the paper's tables and supplementary files (Rummagene). Names were converted to human gene symbols, whatever the organism studied; row order is not kept.

Column: oncotarget-09-22460.nxml--Gene
Caption: In addition, variants involving 21**3**  Characterization of nonsense and frameshift variants according to CCGD A/B and biological function (Toppgene) per sample-GRIN1GRHL2CTCFLPTENVIMGATA3NARG2/ICE2KMT2A; NTRK2NR1I3ITGA8; MTA2; NFKBIA; ATF7IP; SPAG8; TARBP2; TLR3ARID1A; GATA3; IRF7; TCF2017THOC5RB1NFYB; TRAF5JHDM1D/KDM7A
Genes (16): NR1H2, RAD51, ATR, POLD1, POLE, POLQ, TP53, ERCC6, FANCL, PALB2, PARP4, BAP1, FANCD2, MLH1, RAD9A, MUTYH

Column: oncotarget-09-22460.nxml--CCGD_A
Genes (5): UBR5, MAP2K4, PTEN, RB1, PLCG2

Column: oncotarget-09-22460.nxml--CCGD_B
Genes (6): NFYB, GATA3, PRDM5, NBR1, NEMF, THOC5

Column: oncotarget-09-22460.nxml--Positive_regulation_of_gene_expression
Genes (9): RB1, GATA3, PTEN, GRIN1, CTCFL, NR1I3, VIM, THOC5, GRHL2

Column: oncotarget-09-22460-s002.xlsx-Supplementary_table_8-Unnamed_1
Caption: cancer, among whom 10 (16.2%) reported at least one affected first degree family member (**Supplementary Table 1**)
Genes (48): CACNA1E, CALB2, MTHFD2, AK8, FNBP1L, RNF213, IL22, SLC13A1, FLG, MYO1H, LRRC66, NDST4, CIAO2A, TP53, PIK3AP1, TTC21B, PIK3CA, ZNF462, CILP2, ZCCHC24, OSR2, STAB1, EML5, ZNF33A, PRKAR1A, PRICKLE2, NOL9, AZI2, PRKD1, SEMA6D, CYP2A7, RSBN1, GRIN1, NES, ANLN, ENC1, CIITA, ODC1, PLA2G4D, HECW2, TTN, GRHL2, ELMO3, MAMLD1, RIMBP2, POC5, POLD1, SMURF2

Column: oncotarget-09-22460-s002.xlsx-Supplementary_table_8a-Supplementary_table_8a_Oligonucleotides_for_gene_sequencing
Caption: cancer, among whom 10 (16.2%) reported at least one affected first degree family member (**Supplementary Table 1**)
Genes (50): FLG, ODC1, ZNF462, RSBN1, PLA2G4D, TTN, ZCCHC24, NOL9, LRRC66, HECW2, NES, SLC13A1, GRIN1, ELMO3, CACNA1E, RNF213, TP53, ANLN, NDST4, SMURF2, ENC1, MTHFD2, AK8, IL22, CYP2A7, FNBP1L, GRHL2, CIITA, TTC21B, PIK3CA, PRKD1, STAB1, CALB2, ZNF33A, MAMLD1, PIK3AP1, AZI2, OSR2, POC5, PRICKLE2, EML5, SEMA6D, TEX44, RIMBP2, POLD1, CIAO2A, RIPOR2, MYO1H, CILP2, PRKAR1A

Column: oncotarget-09-22460-s002.xlsx-Supplementary_table_10-Unnamed_2
Caption: cancer, among whom 10 (16.2%) reported at least one affected first degree family member (**Supplementary Table 1**)
Genes (1271): FAM171A1, KIFC3, ZNF211, GPR108, FRMPD2, CLPTM1L, SCCPDH, CTTN, TTPAL, VASH1, THPO, RELCH, PJVK, SCN5A, OR4N2, AP1G2, PCARE, PIK3C2A, TTLL5, CD72, GIMAP6, NPTX1, PDE1A, DOCK11, TP53BP1, MPL, GCNT7, CD163L1, CHRNB4, CRNKL1, RNASE6, SATB1, CEP350, SEC24B, NCOA3, YES1, H2AC11, ARHGAP32, PCDHA6, SLC25A2, PTPRD, ZNF41, CTCFL, TTC3, PRKCSH, ASTN1, ANKS1B, PURB, USP31, REM1, DSP, POU6F2, ANK2, KIF13B, ABCB11, C1QTNF6, TM9SF2, JHY, STARD9, LYPD1, RRBP1, DPP7, RNASEK, HMGN2, KLHL32, CIROZ, VDAC2, ARL6, LAMA3, ATP9A, TAS2R10, ANKRD12, ADCY5, PROX1, RARB, EFEMP1, TMPRSS11F, PPP1R12B, SEMA5A, SYT3, BMP3, PTPRF, CTRB2, HOOK1, CLEC10A, TFE3, PAMR1, TUT7, SHC3, DLG1, YTHDF2, NKD2, SLAMF6, TMPPE, SLC30A6, ATXN1, FHOD1, FMNL1, TSSK2, KCNA5, PATE4, SPDYC, TPO, BIRC7, RBM46, DTX2, CNOT1, KRT19, TWSG1, PDS5B, GPR143, SYNE2, RHD, TBC1D15, PTPRB, OR5B12, ALDH5A1, ZNF585A, CNTN6, EPHX4, C1orf54, PDE3A, ANGPT4, VPS52, CDS1, PTPN22, TACC2, CDH1, ANO6, KCNH3, PLAG1, NSFL1C, C9, MOGAT3, FIBIN, FLYWCH1, ZNF234, ARID1A, TLE1, KIF26A, MIER2, ABCG8, RBL2, FMO1, KATNIP, MUC17, ZNF222, UNC13A, GTPBP3, SNAPC3, IDE, GDPD1, ZSWIM6, PJA1, HS6ST2, APOB, CCN4, XPO7, SLC9A9, FAM124B, WNT2B, KCNA3, SORT1, ZCCHC2, RSF1, RNF149, ADAMTS16, SPEN, NCOA5, GJA10, TRIM60, THEMIS, ZNF527, PPP1R9B, EDNRB, COG3, KCNB1, C8orf58, KCNN3, KLHDC2, NAT10, DPH2, TTC39C, GJB3, VPS4A, BCL2L13, PFN1, ROR2, GPSM1, GATAD2B, AXIN1, GNAS, CNPY3, TASOR, KBTBD4, BTBD7, HDAC10, SLC4A5, ATR, PLA2G4E, SCIN, CPAMD8, FRMPD3, GALNT10, ZNF625, ZNF786, ZNF541, CYP11B1, TOP3B, LRIT1, ZNF716, FLNC, USP7, TPCN2, HECTD1, APBB1IP, TTC21A, OR5D13, GLIPR2, SLC2A13, LRRC63, ANO8, USP25, NTSR2, ISG20L2, MSTN, CNKSR2, DNAJB9, FAM171A2, TNFRSF11B, PTPN13, IL27RA, ZNF667, SEMA6D, TCF4, LNX2, OVGP1, EML5, TRIM49, PDE4B, UBE3C, NKRF, GAB3, MED14, SULT6B1, RNF123, COL7A1, DIP2B, GMNC, KAT6B, RNF113B, ZNF684, SRD5A1, UBA6, IRF1, CLCN5, KRTAP2-1, HLCS, LAMC1, DHX15, C1R, DALRD3, ZNF354C, CDH10, SAMD8, ASH2L, HAUS3, NLGN3, TENT2, FAM78B, ABLIM1, ACACB, RICTOR, MR1, EXPH5, SPRYD4, LYPD3, IFT122, PIGB, PRAMEF7, SLC35E2B, LLGL2, L3MBTL3, CEACAM21, TMT1B, POFUT3, FKBP15, PIEZO1, ADAM29, TMEM123, TRIM66, SCNN1A, HK1, SYN2, NRXN2, IMPG2, VN1R1, PTPN6, TCF20, HIVEP2, SYTL2, GLYR1, GRM6, NHLRC1, OR8H1, SMARCB1, EPAS1, KLHL36, CASC3, PHF2, SHD, GBF1, MTA2, ZDBF2, TRPM6, PALB2, PCNT, ATP8A1, PKD2, LZTR1, QSER1, OR4C46, KCNU1, STK3, SCN2A, MRGPRX1, WDR44, HNRNPA2B1, POLD1, SGIP1, WDSUB1, FAM47C, KRTAP15-1, CHPT1, FCER1A, DCHS1, MARVELD2, LDHD, ADAT1, PWP2, NPAS4, STAC, MARCKSL1, SSC5D, BCOR, CENPE, SMTNL2, ZNF704, ZNF239, PYHIN1, SIGMAR1, ABCB1, TOP1, ZNF362, HUWE1, RHOT1, SIRT4, SART3, POLE, SLC25A12, ERC1, CSMD1, KMT2A, TLR9, IFIT2, CHKB, IGSF3, VPS41, PKN1, ABCA13, ITGB2, PCDHGA12, SMC3, SLC5A5, HEG1, SPDYE4, PCNX1, DCLRE1C, PRRG3, REL, WFIKKN2, PLEKHO2, KDM4A, SLC45A2, MYO6, TRPC5, FAM199X, PCDHB6, LRP4, PPM1L, KLHL27, LRTM1, CPED1, EPHB6, XCL1, ZAP70, NOL12, MN1, LINGO2, NME6, COX17, RPL19, PTRH1, SH3KBP1, EIF2B5, RFX6, ATP10B, OGFOD1, EFCAB6, THOC5, UFSP1, DISP1, AKAP11, TSC2, GRID2, HOXA2, RAG1, DAB1, TNFSF9, SREBF2, ME3, TBX5, CAMSAP3, DHRS12, HECTD2, LILRB1, TNRC6A, HERC2, LRRC66, PRC1, SLFN14, NLK, ITGA8, SDAD1, SYNE1, POLA1, SETX, NBR1, SPRED1, VNN2, ZNF768, FAM47A, AURKB, PTPRN, MAP2K3, RLIM, CUL9, CALCOCO2, NCOA1, AP4S1, VWA5B1, ATG9B, NALF1, RAD9A, FCHSD2, ZNF546, NDRG1, NAP1L4, TRAF7, AARS2, LYG2, FAM149B1, CCDC18, SLC17A1, ZNF91, ARSK, CA1, SLC9B2, PPM1M, DENND5A, ETV5, PPP2R2A, ZNF350, AK8, IL13RA2, MOGAT2, DYNC1H1, ZNF624, CD86, NEB, CAMK2D, RALBP1, DNMT3B, PPT1, SCAPER, GRIK2, OR5T3, AMER1, PDSS1, PTEN, PPFIA3, DMPK, KIF1A, HADHA, RP1L1, GALNT11, SALL4, WDR6, ZFP30, PDE6B, MGAT4A, AMOTL1, CYFIP2, CADPS, VIM, ZNF563, AHCYL2, HMCN1, SLC22A25, MYO7A, ST6GALNAC5, OR10C1, IRF7, CCDC50, ZNF79, B4GALNT2, CUBN, DHX8, NPY2R, TMEM72, MACF1, RNF213, LY9, TLK1, PLCG2, POLR2B, APOF, MCU, SQSTM1, ACTL9, SCN3A, PCCA, CACNA1D, FMR1, AP4M1, ITIH2, KCNB2, SHMT2, TOP2A, SPTAN1, ZMYM3, CPT1C, C1orf35, PPT2, BACC1, ARHGAP29, FDFT1, ODAD4, SLC13A2, CAMK1G, FCRL5, CP, DSC2, UBN2, C16orf96, NEMF, HEXB, CNTN1, ZNF175, CDH9, ERCC6, CKMT2, SLC25A44, SPTLC1, ANKRD18B, EEPD1, CDH20, SLTM, ZNF682, NUP153, OGT, AK3, VSTM2B, WDR33, OPTN, NPC1, PLA2G3, MAPKAP1, MAP3K13, TP53, EML6, EFCAB9, UGT2A1, ONECUT2, AIDA, BTBD8, HNRNPUL1, CYP24A1, ALDH16A1, NID1, BAP1, NR1I3, SYN3, IARS1, BMP6, MIS18BP1, HOXB4, KIAA1210, ABCC9, CST8, MED16, MAP3K8, SLC2A9, VPS11, ATP1A4, SCLY, E2F4, SH3PXD2A, MYO15A, POLR2D, ZNF454, ENPP4, MAPK14, LCT, OR4D6, IPO11, ODAD2, ZACN, NDST1, MYBL1, CCDC136, MFN2, SLC43A1, CFAP251, USPL1, NSD1, CELF2, BAAT, APC, PUS7, MPO, TSPAN2, FOXD4L1, TTC19, ADAMTS2, NOTCH1, PPP1R3C, WLS, KCNG2, ERBB4, ATG2A, CX3CR1, MAGEH1, VPS4B, ZNF646, CACNA2D3, CFTR, ZNF329, PCDHB13, GRIN2B, MYLK2, UTRN, A2M, MLH1, HIPK2, NEDD1, PPP6R1, FAT2, CNOT3, SEC63, HBP1, PLOD2, CD38, IQGAP2, FRY, PINK1, FRMD6, CRNN, FAF2, HGSNAT, CCDC17, FHIP1B, EPDR1, BICRA, SCARB1, CELSR1, RAB11FIP1, FRMD5, IGSF1, LNX1, IL12RB2, ZBTB24, PHF19, CKAP2L, SEC14L5, PIWIL1, TICAM1, ZNF432, TTC39A, FKBP8, H4C4, FASN, MBD1, FLACC1, PCDHA12, HDLBP, MINAR1, VWCE, EPPIN, PDCD11, LDHC, NR1D1, SAMD10, DACT1, DCTN1, TLR3, PELI1, RAB11A, IQGAP1, PRDM15, EDNRA, CHMP4A, IYD, ZNF518A, SCD, PCDHGB7, GABRA2, NIPBL, YPEL1, POC5, FAM114A2, OR2B2, NMS, NCAPD2, IDS, SLC34A2, ZBTB2, FLVCR2, SLITRK5, SESTD1, SPINDOC, SBF1, OSBPL1A, PGAP1, DNHD1, TARBP2, KRTAP5-8, NCOA6, TNNT3, ABCC1, SMARCA5, ZNF429, ITIH3, TRIML1, TMEM131, LCMT1, MAST1, MAMSTR, DCAF4L2, TPR, DSC1, LRIT3, SLC24A1, ITGB1, TBC1D21, EEF1D, PKP1, TACR3, CLEC18B, MUC12, MDN1, RTN4, PZP, RBBP8, APOO, TTC34, NNT, MYO10, CCDC144A, DGKI, L1TD1, GOLGA1, SWT1, RPAIN, MUC1, HEATR5A, SLAMF1, PGBD5, NUP133, BTN2A1, APOBEC3A, PPFIBP1, LGR5, ITK, PNLDC1, ETF1, CATSPERT, ATP2B1, FUT3, TLN1, LYST, PCDHA2, NIPAL2, PRPF4, ASPM, FGA, OR4C13, EVC2, PARP4, OR7C1, ANKRD34B, OR1N2, COL22A1, RPS5, GRIP1, FLII, ZNF16, RALGAPB, COL5A1, HSD17B6, TMTC3, RIF1, PCDHB12, PNMA3, CSAD, GALNTL5, BBS10, NTRK2, H2AC13, ZBTB37, SHROOM4, CRAT, CAMTA1, LRRIQ1, THEM5, ARMCX1, EVI2B, NLRP3, NALCN, CMTM5, FCGBP, PIK3CA, MXD1, SCNN1B, GYS1, PIGQ, CDC42BPA, ZNF177, CLIP1, CTPS2, SIRPB1, ZNF347, DENND4C, PLEKHA5, MYOM3, ANKRD44, SPATA31H1, PGM2, SEC24D, STAP1, ATG4D, B4GALNT1, MORC3, TP53I3, KRT25, PRDM5, PASD1, AKAP6, SPAG8, ZC3H13, DCLK3, AKAP8L, DAZAP1, PIGT, WDR31, ULK2, ATN1, KRTAP24-1, TNS4, TARBP1, FOXM1, BRF2, CLMN, PIWIL4, FLRT3, ACSL4, KLK11, FAM111B, SOX15, STXBP2, ATP13A4, MEP1B, SLC16A4, BLTP3A, NPR2, CDH24, LRRFIP2, UPF2, HAO2, FBH1, CHRNA1, EFNB3, MTHFD1, TMEM86A, PRR16, TRIM32, HLA-B, FGFR2, KRT31, CYB5A, ABCA9, SAFB, NRG2, ARHGAP12, PRSS8, MTX2, RASGRP2, TRAF5, ARHGAP4, RB1, PAPPA2, NASP, PBRM1, IL24, ZNF799, ENPP2, FIGLA, PCLO, LRRK2, TRIM67, MCCC1, VANGL2, HJURP, TNFSF4, ZNF282, HSPA12A, CASP2, F2, PKLR, SYBU, GLI2, NDRG3, KRT75, TEP1, DBT, FANCL, DNAH9, TTF2, ATRNL1, CYP2F1, PKHD1, HPD, COX7A2, MED23, MMP20, CPSF3, RHBDF2, TNKS2, USP34, ATP2B2, PIGW, GSK3A, FCGR2A, RAI14, SLC2A3, FARS2, MYT1L, CREG1, STK10, PALM2AKAP2, ITPR3, SPATA6, ZDHHC13, DUS1L, SELPLG, NFKBIA, OR1S2, ESR1, AKAP12, PPFIBP2, RTTN, SPTBN4, ZNF616, TSTD2, TRIM50, STX6, ACSM2B, EI24, CCDC61, PTGS2, CDK18, CHD4, MUTYH, RGS9, DNAH2, PLK2, KIF7, STXBP3, GDE1, ORC1, KLHL15, DSN1, OR51E1, MYO1D, ACSS2, CLIC2, FHDC1, MYH7, MYCBP2, MTR, MAB21L3, WDR49, ZNF33B, CLDND1, SUPT16H, CLIC5, SPINK13, SLC18A3, POPDC2, FLG2, EML1, ATP6V1B1, PRDM9, KIF2A, SUPT6H, SHCBP1, DST, ZSCAN29, ARR3, UTP20, LUZP4, MRGPRF, NCAPH, COPA, SALL3, KDM6A, ARL13A, AWAT2, SNRNP200, TBCD, OR5M9, DNAH7, COL14A1, IRS4, NUDC, NLGN2, EXOC4, ADH1B, PLEK, B3GAT3, ZBTB41, SLCO1B1, PTPRQ, JAK3, RNF157, ANLN, FKBP6, DCAF6, KIAA0319, ADAMTS20, TTC7B, AR, ZNF804B, PCSK5, RFK, GLI1, DHX57, CBLL2, RWDD2A, MDC1, TACR2, LRPPRC, OR8K1, VAC14, KRTAP5-10, CENPI, EP300, SLC20A2, CLCNKA, KRTAP10-6, ADAD1, ZRANB1, ODF2, PTPN7, CCDC78, MAN2B2, COL6A6, NDFIP2, WWC3, PLXNC1, PLCXD3, IFT81, MAP2K4, AFF2, IFRD2, ZNF687, PPP1R1C, NEUROD1, MAPK6, AMPH, EPG5, MB21D2, ZFHX3, PSME4, ZNF256, EFHC2, LMBR1L, ATF7IP, PNMA5, CYP4A11, NUDT7, SLC27A4, ST6GALNAC1, BAZ1A, SYNM, QRICH2, HRH3, ELAPOR2, PIP4K2C, SLC27A2, GPRASP3, STUB1, C5, OR14I1, FLG, SYT14, SAMD15, CYP4F2, PEX5L, CSMD3, ERBB2, OR6A2, PPM1H, SIRAL1, VPS13D, DSPP, TMEM51, HK2, KCND3, NPVF, PKD1L1, PRKCA, DIAPH1, ACACA, MXRA5, CD53, LRRC30, AGTPBP1, FOXJ3, HGFAC, ZIK1, KMT2C, PDE7A, IFNA16, USP45, ARVCF, FAM184B, PHKA2, REM2, PCSK1, F13B, VPS39, ADAMTS14, FAT1, USP16, ADAM12, RAD51, RSL1D1, PCDHGB4, SPHKAP, CSMD2, DEK, KCNJ15, DNAH17, DIS3, PCBP2, DNTTIP2, SLC26A6, ADCY8, SACK1A, SHANK1, GORAB, OCRL, APAF1, DOCK10, DNM3, LRP2, GRM3, ABCB7, AKT1, ALS2, FSCB, ZWILCH, UBAP1, ZMYND11, GOLGA3, HEATR6, MDM2, FANCD2, CACNA1G, PNKP, GRIN2A, SNX10, CLEC2A, MYH15, BMP8B, FBXO15, RTKN2, TEX15, POU2F2, SLC9A1, NFYB, ZNF326, CBLN2, PTPRH, DDX20, ATP1A2, CHD8, CSNK1A1, PCDHGA3, SLC45A4, ETAA1, TRIM21, INTS8, ASXL1, KIF5B, CD1B, CPNE5, KIF22, CNTNAP3, TTN, UBR5, ARHGAP18, ALX1, MUC4, TPX2, FKBP4, HEATR1, CATSPER3, ALLC, RUSC2, KDM3B, BTBD10, RASGRF1, POLQ, ASPG, LOXL3, MAS1L, MAN2A2, P4HA1, CCDC88C, MYT1, FZD9, GOLGA2, GHRHR, PIAS2, HEATR3, ZNF107, CEP63, CCNE1, ATXN2, DMXL1, CHD9, DRAXIN, SAMSN1, ZNF540, ENTHD1, NARF, RAD21L1, TM2D3, ZNF76, MFSD2A, CDC14A, CCN2, IL18BP, SKP1, ZSWIM4, SH3BGRL, GATA3, TMEM74, ABCA10

Column: oncotarget-09-22460-s002.xlsx-Supplementary_Table_15-Unnamed_3
Caption: cancer, among whom 10 (16.2%) reported at least one affected first degree family member (**Supplementary Table 1**)
Genes (188): FGA, OPRK1, RXRA, HECW2, GALP, CACNB4, CDK6, ASB14, ADGRV1, MAGT1, RIMBP2, PRKAR1A, WASHC3, CIAO1, TPTE, CR1L, VTI1A, TEP1, LRRC20, STRBP, BMPR1B, MLIP, ADAM2, ERCC6, RUNX1, EPPK1, PLA2G5, PRICKLE2, MTHFD2, LRRC66, AK8, GRIN1, CYBA, LYSMD3, PRRG1, GABRA4, TTN, CFLAR, TGFBR2, PAGE2B, EML5, TTC21B, RNF213, TMEM242, KDM4C, NES, ESR1, VSTM2L, OGN, PTPRT, IL7R, POC5, ATP2B4, COL4A1, MUC6, ORM2, ZNF462, HSPE1, HELZ, GADL1, NBPF1, AFF3, SKP1, CACNA1E, ANLN, ZNF569, NDST4, ZBTB48, CEACAM8, CIITA, PLXNA2, EIF3J, TACC2, ACAP3, SMIM30, CHD1, ZNF43, FPGS, ZNF280D, CYB561, MAMLD1, FNBP1L, SLC13A1, TMEM38B, TEX44, FGF23, ATP6V1A, NOL9, MAGEA11, ENC1, CFTR, SHOC2, PLPP1, GRHL2, ZDHHC11, LONRF3, PIK3CA, NBPF14, IL22, NOX4, BCL2L13, ZNF91, COL14A1, SEMA6D, LILRA1, SMURF2, ODC1, CALB2, C3, PECR, TWF2, SPATA13, RFX3, MYO1H, PIK3IP1, HSD17B3, CNTN3, NID2, ELN, LEMD1, ZCCHC24, GEN1, AZI2, SP1, APOB, MAGEA12, BACH2, RMND5A, SOX11, SPEN, ZNF419, ABCC1, RSBN1, JMY, COL6A2, LIN28B, CSF3R, CIAO2A, POLD1, PIK3AP1, CDK9, ELOVL2, STK31, LRRC55, WDFY3, ADD3, VPS53, IFNW1, USP24, CD1D, SMC3, CNTN6, GLI3, NSD2, PRKD1, ACVR2B, CPEB1, ZNF33A, PPL, LRBA, STAB1, HSPB1, NEXMIF, POLR1C, FLG, RAD17, PRKG1, PLAGL2, PLA2G4D, FCHO2, C1orf105, TPD52, SLC2A4, ELMO3, PAIP2B, MGAM, OSR2, CILP2, YBX3, FKBP5, TP53, C5orf52, PPP2R5D, GPRIN1, RIPOR2, HBEGF, SPPL2B, CYP2A7
